Paper: PMC8280036 (part 1 of 2)
Source: Rummagene, which extracts columns of genes from supplementary tables. Genes are given as human symbols even where the study used another organism, and not in the table's order.

Column: 12035_2021_2377_MOESM11_ESM.xlsx-Sheet1-Table_S5_Detailed_information_of_six_genes_with_hemizygous_variants_in_our_probands
Caption: We identified seven inherited X-linked hemizygous variants in six genes (Table **S5**)  (XLSX 12 kb)
Genes (6): ATP6AP2, PLXNA3, PTCHD1, SLC16A2, ARHGEF9, SLC9A7

Column: 12035_2021_2377_MOESM12_ESM.xlsx-Sheet3-Unnamed_7
Caption: inherited variants from 1102 probands, and genetic variants from 3582 in-house Chinese controls (Table **S6**)  (XLSX 174 kb)
Genes (344): NDUFS3, KATNAL2, PACS1, UNC80, TBC1D24, PPP2R5D, TLK2, RARS2, CHRNA4, RANBP17, ITPR1, CYP2A6, TANC2, MYO5A, CNTN4, GABRG2, DIP2C, SHANK2, CEP152, COX15, AHI1, PNKP, EEF1A2, SEPSECS, EIF2B5, KMT2E, SLC12A5, SPG7, TUBGCP6, UBN2, PCCA, MYT1L, CNTN6, FGFR2, ANK3, CHRNA2, CDK6, HERC2, KDM5B, DNMT3A, BCKDK, USP9X, WAC, KMT2D, ARID1A, SRCAP, NEDD9, AP4M1, CTNND2, WDR62, NHLRC1, ASAH1, AGO1, CACNA1C, KCNT1, ALDH7A1, CLASP1, ANKLE2, NDUFA10, SMAD6, TH, PHF7, MORC3, NF1, DDHD1, GABRD, ARID1B, SLC6A1, SASS6, SLC9A7, KDM5C, ZNF335, ATP6AP2, CHMP1A, PSD3, KCNA2, RARS1, AP4B1, TFG, PHF3, CDK5RAP2, ST3GAL3, NIPBL, CHD4, CYP27C1, MYH10, SCN2A, SCN9A, PAFAH1B1, MED13L, LRPPRC, ALDH5A1, RAI1, DYRK1A, EFHC1, DIXDC1, C19orf12, CREBBP, ADNP, ASPA, TRMT10A, TSC2, ASNS, NSUN2, KIF5A, KANSL1, GIGYF2, DDHD2, WWOX, AARS2, CACNA1D, C12orf57, DOCK8, SCN8A, GRIN2A, WDR81, CHD2, STIL, PLXNB1, KNL1, CDK13, KATNB1, CDH15, SPAG9, MECP2, WDR48, CPAP, DEAF1, PKN2, STRADA, PRRT2, DLGAP1, TSC1, SLC6A3, NLGN4X, NSD1, PTEN, SLC2A1, ZBTB16, CLCN2, KIF1A, EP300, HERC1, NCKAP1, HIVEP3, VPS53, LAMB1, NRXN1, AGAP1, ENTPD1, LLGL1, TBR1, POMT1, DCX, ZFR, PCCB, P2RX5, DNAH17, PARD3B, PHF8, PHIP, SETBP1, PICK1, ALS2, PIGO, HEXA, DSCAM, CTNNB1, PTK7, KANK1, ADCY8, TAF6, MPP3, NDUFA9, IQSEC2, TUBGCP4, TCF20, MCPH1, ROGDI, SMARCC2, RIN2, SGSH, UBE3A, TAF1, AMPD2, MAN1B1, TAF13, ASXL3, SPTAN1, ZFYVE26, LAMC3, SOBP, FA2H, TSEN54, PLXNA3, DPYD, GABBR2, ARHGEF7, MTRFR, TNRC6B, EXOSC8, RELN, KAT2B, SDHA, NRXN2, NFIX, CUL3, CHKB, POGZ, ACSL4, LGALS12, SMAD4, CACNA1H, MFSD2A, SPG11, GAD1, B4GALNT1, ASH1L, TRIO, DMD, KDM6B, MBD5, NDE1, GRIA3, CUX2, ST3GAL6, FOXRED1, IRF2BPL, CYP7B1, FOXP1, PIGV, GOSR2, GABRB3, POLR3B, PAX5, PIK3R2, DDC, ANK2, SYNE1, PPP1R15B, GRIK5, TCF7L2, CIC, ADD3, RIMS1, SMC3, DYNC1H1, AP4S1, EPB41L1, BRAF, ELOVL4, TBC1D7, KMT2C, PCLO, PRICKLE1, DIP2A, VPS13B, WDR73, GBA2, PAX6, SYCP2, NAA35, EIF2B2, TNR, NCOR1, TRIP12, ATL1, WASHC5, SNX14, WDFY3, CNTNAP2, RTTN, PGAP2, ITSN1, INTS6, HDAC8, MFRP, KMT2A, SURF1, CRBN, MLC1, MEIS2, ZWILCH, KAT6A, SCN1A, CASR, HNRNPU, CDKL5, KIF11, RFX3, KCNQ3, PRODH, MIB1, GIGYF1, WIPI2, MED23, CHD8, ASPM, SPTBN2, UNC13A, AUTS2, GABRA1, MED13, PRKD1, CDC23, CACNA2D3, RTN2, UBE3B, ZNF559, POLR3A, SHANK1, GNB5, KMT5B, PPP2R1A, PLCB1, SMARCA2, KIRREL3, ST3GAL5, VRK1, GATAD2B, STAMBP, HUWE1, TSEN2, NT5C2, PLK4, DMPK, ASXL1, TRAPPC9, EHMT1, CHD7, AP4E1, CEP135, KCNMA1, SETD5, RERE, EPRS1, DHCR7, CLN8, ARSI, EIF2B3, PNPLA6, SLC7A5, ARHGAP32, EIF2B1

Column: 12035_2021_2377_MOESM7_ESM.xlsx-Candidate_genes-Table_S1_547_target_genes
Caption: [25, 26, 31, 32]. After removing duplicated genes, 547 target genes were selected (Table **S1**)  (XLSX 49 kb)
Genes (547): FA2H, IQSEC2, ASPA, UBA2, NDUFS8, CHKB, SRGAP2, NKX2-1, ARID1A, SDHA, NDUFA2, FAM47A, TCF20, SHROOM4, GATM, TRPC6, CHAMP1, UBE2A, KDM6B, TSEN54, COL4A1, DYRK1A, CA8, TSC1, TMTC3, ANKRD11, RERE, GNAO1, SLC2A1, DCX, GBA2, TBC1D24, MBD5, ZNF559, DNM1, MORC3, CDK5RAP2, STIL, NFIX, PSD3, SLC16A2, CYP2U1, ARID1B, PAFAH1B1, NIPBL, STAM, LRPPRC, KCTD7, VRK1, PRICKLE1, KCNB1, DYNC1H1, CSTB, HCFC1, ASXL1, SYCP2, CACNA1D, CTNNB1, ITSN1, TMCO1, DHCR7, SYNE1, NDUFS3, SPAST, ADCY5, AHDC1, NDUFAF6, WWOX, PPP2R1A, WDR73, GRIN2B, TLK2, UBN2, SMAD6, ACY1, NR2F2, KMT2D, KCNC3, ELOVL4, ZC3H4, CHRNA4, PCDH11X, GAD1, SRSF11, CIC, ERBIN, SLC9A7, MED13L, PCCB, PRPS1, MFRP, LRRC4, MEIS2, CDK6, RARS1, SMARCA2, ZNF41, SHANK1, SGSH, MED13, IRF2BPL, EFHC1, SPTAN1, CSF1R, SYNGAP1, SPAG9, NDUFA12, SNX14, UNC13A, GOSR2, AGAP2, MBOAT7, AP4M1, NHLRC1, TBL1XR1, DXO, AMPD2, GABRB3, HYCC1, HCN1, PHIP, RNF135, PNPO, ENTPD1, SLC1A2, CNKSR2, ARSI, CNTN4, AGO1, DDX3X, CENPE, PIGV, GIGYF1, TRIO, CLCN2, DOCK8, CACNG2, PLK4, EP300, UBE3B, STAMBP, EHMT1, CLIC2, SET, PKN2, CACNA1C, CEP135, KMT2E, NEXMIF, SOBP, BRAF, NEDD9, KCNT1, EPRS1, ALDH5A1, ZNF711, NDUFAF2, HUWE1, DDHD2, ARHGEF9, RIN2, NSD2, KIRREL3, DEAF1, TRIP12, PACS1, TUBA1A, NAA35, OCRL, GDI1, WAC, PRKD1, P2RX5, TNR, ANK2, SMC1A, SCARB2, TUBB4A, MLC1, CPAP, CNOT3, C12orf57, ACSL4, FOXRED1, ITPR1, PRODH, PPM1D, DMD, ZNF292, AIMP1, YTHDC1, PHF21A, ASXL3, TNRC6B, ALS2, ANK3, CUX2, RFX2, CDKL5, ZFR, TSC2, INTS6, TECR, CNTNAP2, SLC25A19, ADCY8, PPP1R15B, CYP7B1, MYO5A, PGAP2, ARHGEF7, SRPX2, ROGDI, NCKAP1, AARS2, RARS2, PHF3, SMC3, TSPAN7, DMPK, ZDHHC9, SATB2, EXOSC3, ATP6AP2, ZNF335, TSEN34, WDR48, CAMK2A, PIGO, AP1S2, EEF1A2, CERT1, EIF2B1, VPS13B, NSUN2, TRMT10A, TSEN15, STRADA, MED23, CASR, WDR81, CRADD, ZBTB18, SCN1A, KMT2C, TRAPPC9, BCKDK, DARS2, NF1, CHRNA2, EIF2B2, GALNT18, VPS53, RNASET2, RAB39B, SLC12A5, EXOSC8, ERLIN2, C19orf12, RTTN, BDNF, TSHZ3, RAB40AL, MEF2C, HEXA, SETD5, POLR3B, GLRA2, PCCA, KCNQ2, TUBGCP4, ALG6, TBC1D7, HEPACAM, GATAD2B, SPG11, CHD2, FTSJ1, DSCAM, GNB5, PICK1, GIGYF2, MAGEL2, RNMT, UPF3B, PCLO, FGD1, POMT1, SEPSECS, SMARCC2, PHC1, KAT6A, RIMS1, B4GALNT1, WASHC5, PUF60, CLN8, SCN2A, MECP2, DIXDC1, TBR1, WDFY3, PLP1, ATRX, AGTR2, CRBN, TUBGCP6, CUL4B, SLC6A8, ARHGAP32, ATL1, SCN8A, NIPA2, PNPLA6, RFX3, GABRA1, SHANK3, KATNAL2, TSEN2, BRWD3, HERC2, GABRD, CEP152, KNL1, MFSD2A, GNAI1, TH, HSPD1, SMARCA4, WDR62, L1CAM, ANKLE2, CTNND2, MSL3, ILF2, BCL11A, LAMB1, SURF1, PURA, TCF7L2, MSMO1, FMR1, POLR1D, NDUFS7, HOXA1, CTCF, OFD1, KMT5B, TFG, RAI1, CREBBP, KDM7A, COX10, PNKP, RRAGC, KANSL1, PAX5, MAN1B1, PRRT2, SPG7, ADD3, SLC7A5, KDM5B, SIN3A, IGBP1, SYN1, FGFR2, CYP27C1, WDR45, NDUFS4, CNTN6, DPYD, ZC4H2, SLC35A2, REEP1, NT5C2, ZNF81, CHD8, MED17, PHF7, HDAC8, ASNS, AP4E1, LGALS12, EIF2B4, NTNG2, AUTS2, VPS11, GRIA3, HNRNPU, KMT2A, ZFYVE27, TAF13, SLC52A3, CHD4, KCNA2, COLEC12, PDHA1, UBE3A, NCOR1, POLR3A, NDUFA9, AP4B1, UNC80, PPP2R5D, DNAH17, CSNK2A2, CHD7, ESAM, KANK1, DNMT3A, BCS1L, AP4S1, KCNMA1, TANC2, DLGAP1, KAT6B, RELN, SCN9A, SETD2, KAT2B, RANBP17, NAA15, MSL2, PTCHD1, PTEN, KDM5C, EIF2B5, NIPA1, SRCAP, HERC1, POGZ, ASH1L, ST3GAL6, NAA10, LAMC3, GPRIN1, NDE1, EIF2B3, KIF11, PYCR2, ASPM, TUSC3, SLC6A3, UBR3, SLC6A1, CASK, PIK3R2, RPS6KA3, DHDDS, CLASP1, MAGT1, FOXG1, MYH10, PLXNB1, TAF6, NDUFA10, EPB41L1, SETBP1, ARL6IP1, GABRG2, PLXNA3, PARD3B, ZWILCH, PHF8, SASS6, CACNA1H, USP8, STXBP1, KATNB1, DDHD1, CACNA2D3, CDH15, KIF5A, USP7, HIVEP3, HDAC4, NLGN4X, CDC23, NRXN1, ZMYND11, SNIP1, AHI1, GRIN2A, NADK2, CDK5, MCPH1, RTN2, HSD17B10, COX15, ALG13, CDC42BPB, SLC33A1, ADSL, PCDH10, NSD1, MYT1L, PTPN11, PAX6, ST3GAL5, GJC2, SCN1B, USP9X, MTRFR, SYP, NRXN2, ADNP, FOXP1, ATP1A3, JMJD1C, ASAH1, DIP2A, KIF1A, SMAD4, LLGL1, ZFYVE26, GRIK5, PHF1, ETHE1, ARHGEF6, SMARCB1, ST3GAL3, AGAP1, DIP2C, CYP2A6, CDK13, MPP3, NLGN3, WIPI2, PLCB1, KCNH1, KCNQ3, MIB1, SHANK2, ZNF674, ALDH7A1, CUL3, GABBR2, CHMP1A, KCNK9, IER3IP1, TAF1, ZBTB16, DDC, ZBTB20, SPTBN2, PTK7

Column: 12035_2021_2377_MOESM14_ESM.xlsx-NDD_probands_public-Unnamed_5
Caption: 16,807 with that of controls (N = 3391) from the Gene4Denovo [39] database (Table **S8**)  (XLSX 322 kb)
Genes (352): TCF7L2, UNC13A, SYNE1, ILF2, ITPR1, HNRNPU, SMC3, MED13L, CPAP, KANSL1, TNRC6B, EP300, NFIX, DDC, KMT2C, CUL4B, LLGL1, NCOR1, ATP1A3, SLC12A5, MEF2C, SLC6A1, GPRIN1, MIB1, KIF1A, KATNAL2, PPP2R1A, SCARB2, SNX14, ITSN1, EXOSC3, RARS1, PARD3B, DLGAP1, KCNC3, EHMT1, PKN2, BCL11A, MBD5, IQSEC2, EIF2B5, CREBBP, NRXN1, SYNGAP1, GABRD, CNKSR2, ARHGEF7, KDM5C, NAA10, PIGO, ZMYND11, SETBP1, USP9X, DHDDS, DSCAM, NEXMIF, NAA15, NSD1, CHRNA4, SLC6A8, TNR, TRIP12, P2RX5, RTTN, DYRK1A, PIK3R2, GOSR2, KCNQ3, CHAMP1, ARHGEF9, TUBB4A, NDUFA9, DIXDC1, MSL3, UBR3, SATB2, COLEC12, TANC2, SMC1A, AGAP1, WIPI2, MYH10, DIP2A, ZBTB18, COX15, GIGYF1, RPS6KA3, ARHGAP32, SMARCC2, NR2F2, CASK, IRF2BPL, NCKAP1, EPRS1, PACS1, EIF2B1, PDHA1, PPM1D, RERE, LAMC3, RIMS1, ZC4H2, GABRA1, TAF13, NEDD9, MCPH1, CDKL5, ASXL1, ZC3H4, PTK7, PHF1, MFRP, MED13, KAT6B, CTNNB1, FMR1, CHD4, INTS6, TBR1, ADCY5, PLXNB1, SHANK1, EEF1A2, HUWE1, NIPBL, AHDC1, DEAF1, SHANK2, MEIS2, SLC1A2, MYT1L, DMPK, SDHA, AP4E1, SHANK3, CUX2, SLC35A2, GIGYF2, PTEN, TCF20, DYNC1H1, BRAF, TAF6, DNAH17, WDR45, PTCHD1, HIVEP3, NLGN4X, KMT2D, RFX3, JMJD1C, UBN2, PLXNA3, PURA, SETD5, OFD1, LAMB1, SCN2A, ALDH5A1, CACNA1H, SCN8A, KMT2A, SETD2, CACNA1D, KMT5B, TSC1, CACNA2D3, ETHE1, TUSC3, SCN9A, GRIN2A, CHMP1A, CEP135, L1CAM, USP8, PHF21A, PICK1, CAMK2A, ANKRD11, WDR48, ERBIN, DCX, ACSL4, POGZ, PCLO, SPTBN2, TSEN54, KAT2B, SET, KAT6A, FOXP1, CHD7, STXBP1, KDM5B, TSC2, B4GALNT1, GNAO1, RAB39B, SMAD4, HDAC8, WAC, ARID1A, SPTAN1, FGFR2, GABRG2, HDAC4, ZWILCH, DDHD2, ADCY8, SIN3A, YTHDC1, UPF3B, SMARCA4, NLGN3, SRCAP, PTPN11, AMPD2, PPP2R5D, CNOT3, GLRA2, GABRB3, USP7, KCNT1, KDM6B, CIC, CTCF, CDC23, DDX3X, ZBTB20, BRWD3, DIP2C, PAX6, HCN1, CHD2, ST3GAL3, ZFYVE26, ZNF292, MSL2, AHI1, CUL3, GABBR2, LRRC4, NKX2-1, PAFAH1B1, PSD3, MORC3, CYP27C1, RRAGC, PGAP2, ZFYVE27, GRIK5, MAGEL2, GATAD2B, SPAST, HCFC1, TAF1, POMT1, CDK13, ADNP, STAM, KCNH1, GNAI1, ANK2, CHD8, CYP2U1, KMT2E, MYO5A, PHF7, ASH1L, PHIP, CHKB, KIF11, AGO1, DNMT3A, PAX5, ARID1B, MED23, ESAM, TUBGCP4, TUBA1A, KIRREL3, ATRX, RANBP17, ZDHHC9, SMARCA2, HERC1, EPB41L1, HEPACAM, CACNA1C, TRAPPC9, NF1, FA2H, PRKD1, CERT1, COL4A1, GNB5, SLC2A1, KIF5A, PCDH10, SPG7, HSD17B10, ALS2, AP1S2, PUF60, LRPPRC, GDI1, AUTS2, CTNND2, TRIO, ERLIN2, KCNA2, PHF3, CLASP1, RAI1, GRIN2B, NHLRC1, SMAD6, SCN1A, SPAG9, MAN1B1, SLC6A3, FOXG1, RELN, KCNQ2, ST3GAL6, PHF8, CASR, RFX2, UBE3A, NIPA1, POLR3A, KCNMA1, HERC2, UNC80, TBL1XR1, CDC42BPB, SRSF11, WDFY3, KCNB1, ASXL3, TLK2, GBA2, DOCK8, DPYD, MECP2, AGAP2, IGBP1, NT5C2, ANK3, TSEN2, GALNT18, DMD

Column: 12035_2021_2377_MOESM10_ESM.xlsx-Sheet1-Unnamed_4
Caption: with multiple DNVs that we identified, 20 are classified as known candidate genes (Table **S4**)  (XLSX 23 kb)
Genes (21): SYNE1, MED13L, KCNQ2, NRXN1, GATAD2B, TCF20, SHANK3, MSL2, SYNGAP1, MECP2, KDM5C, CTNNB1, GRIN2B, SLC2A1, ADNP, SCN2A, LLGL1, BRAF, ASH1L, BCL11A, SATB2

Column: 12035_2021_2377_MOESM8_ESM.xlsx-Validated_mutations-Unnamed_10
Caption: PTVs, and 188 undetermined variants (36 PTVs and 152 Dmis) (Fig. S1 and Table **S2**)  (XLSX 269 kb)
Genes (381): USP9X, PRRT2, WDFY3, ALS2, PCCA, PLXNB1, SLC1A2, TCF20, ELOVL4, NLGN3, LRPPRC, PIGV, COX10, EIF2B2, TAF6, CHD2, AGO1, SYNGAP1, DDHD2, AP4E1, KDM5B, UNC80, ACSL4, SMARCA2, SLC6A1, KIF11, DSCAM, GNAO1, HEXA, NIPBL, EPB41L1, SATB2, GABRA1, KAT6B, HNRNPU, SLC35A2, CRBN, SPTBN2, KCNH1, KCNB1, KANK1, CHD8, LGALS12, CACNA1C, MYO5A, CHMP1A, GNB5, MFSD2A, ZNF335, CNTN4, CHRNA2, MECP2, ENTPD1, GATAD2B, DYNC1H1, SDHA, PLK4, SLC16A2, EIF2B1, ADCY8, ARID1B, DPYD, MIB1, ZFR, TFG, MBD5, CDC23, SPAST, SMAD6, PACS1, RIMS1, UBE3A, TNR, SHANK3, NDUFA10, PPP1R15B, PURA, DMPK, NDUFA9, RIN2, KCNMA1, MED23, CUX2, RTTN, SMAD4, DDC, WDR81, NRXN2, COLEC12, ADD3, AUTS2, EIF2B3, GABRG2, ASPM, TRAPPC9, ERLIN2, MPP3, RFX2, SETBP1, CYP2A6, RRAGC, PRKD1, WWOX, AP4S1, CYP7B1, WDR73, ACY1, SPG7, NAA15, UBE3B, ARHGEF7, RERE, RNMT, STAMBP, EPRS1, PCLO, CTNND2, COX15, STIL, PCCB, GRIN2B, NF1, POMT1, ZBTB20, EHMT1, GALNT18, EXOSC8, SLC2A1, KIRREL3, TUBGCP4, KMT5B, KMT2C, MSL2, KDM5C, MYT1L, ITPR1, CTNNB1, PIK3R2, NT5C2, NDUFAF6, MAN1B1, MED13, SETD5, CHKB, TRPC6, ANKLE2, VRK1, AARS2, CLCN2, NCOR1, AGAP2, TSC1, ASNS, HDAC4, CACNA1D, ZWILCH, PNPLA6, ETHE1, SPTAN1, ANK2, ANKRD11, WDR48, PHF21A, PTPN11, PTCHD1, KATNB1, TBC1D24, PHIP, IRF2BPL, RTN2, MBOAT7, SNX14, DDHD1, SLC7A5, NEDD9, SCN9A, ITSN1, GRIN2A, AP4B1, CASK, ZFYVE26, FMR1, AP4M1, KMT2A, SURF1, ARSI, TANC2, FOXP1, BCS1L, HUWE1, HCFC1, PAX6, GABRD, HSPD1, TCF7L2, TUBB4A, RANBP17, BCL11A, PTEN, DNAH17, ASH1L, TSC2, SYNE1, MED13L, CUL3, DNMT3A, SEPSECS, SCN1A, SPG11, NKX2-1, PIGO, GRIA3, NDUFS3, CYP2U1, SLC6A3, SMC1A, IQSEC2, TH, CDH15, DHCR7, BCKDK, NLGN4X, SCN8A, AHDC1, ALDH7A1, TRIP12, ATP6AP2, GOSR2, KCNQ2, SPAG9, BRWD3, DIP2A, DYRK1A, ALDH5A1, PRICKLE1, NSD1, MFRP, SHROOM4, PCDH10, TNRC6B, HEPACAM, SHANK2, PLCB1, NCKAP1, PAX5, WDR62, AHI1, CEP135, FOXRED1, KCTD7, PHF7, SCN1B, PTK7, TUSC3, KAT2B, P2RX5, SGSH, PICK1, NDUFA12, GAD1, MEF2C, ASAH1, MLC1, NAA35, RARS2, AGAP1, B4GALNT1, CDK6, SASS6, MED17, PKN2, WIPI2, CHRNA4, CHD7, PARD3B, C19orf12, ARHGAP32, POLR3A, RARS1, ASPA, ERBIN, DIP2C, GBA2, CREBBP, CLN8, GABBR2, ATL1, ZBTB16, TSEN2, ARHGEF9, WAC, FA2H, EIF2B5, ASXL3, ARID1A, PLXNA3, CPAP, SOBP, STRADA, STXBP1, CTCF, TRMT10A, HOXA1, SMC3, KMT2E, PRODH, CDC42BPB, PGAP2, CASR, AMPD2, SLC12A5, EP300, COL4A1, NFIX, DOCK8, ZNF292, KCNA2, PPP2R1A, ZNF559, CEP152, SRCAP, MTRFR, FOXG1, WASHC5, KCNT1, NSUN2, CLASP1, LAMC3, EIF2B4, ST3GAL5, KMT2D, ARL6IP1, PNKP, LAMB1, NDE1, ANK3, CACNA2D3, HERC1, KIF1A, GIGYF1, CNTNAP2, ILF2, TUBGCP6, HERC2, MCPH1, ADSL, SCN2A, EFHC1, KCNQ3, TSEN54, BRAF, PSD3, ADNP, NRXN1, NHLRC1, CACNA1H, RELN, ROGDI, EEF1A2, KNL1, ST3GAL3, KATNAL2, CNTN6, POGZ, FGFR2, ADCY5, TSHZ3, CYP27C1, DMD, VPS13B, VPS53, SLC9A7, DLGAP1, KAT6A, POLR3B, TRIO, GIGYF2, MYH10, HIVEP3, LLGL1, DEAF1

Column: 12035_2021_Article_2377.nxml--Gene_symbol
Caption: Based on DNVs and RIVs identified in our study, we prioritized 17 candidate genes (SCN**2**)  Novel candidate genes prioritized by TADA analysisSMAD6SPG7MSL2CYP27C1ITSN1PSD3POLR3AUBR3GALNT18DCXLRRC4SPAG9ST3GAL6YTHDC1RRAGCDNAH17
Genes (16): ST3GAL6, UBR3, RRAGC, ITSN1, DCX, POLR3A, YTHDC1, SMAD6, PSD3, SPAG9, LRRC4, MSL2, DNAH17, GALNT18, SPG7, CYP27C1

Column: 12035_2021_2377_MOESM9_ESM.xlsx-Sheet1-Table_S3_Collected_known_candidate_genes_of_NDDs
Caption: them with NDDs in the OMIM or SFARI Gene databases [17, 21–23, 40–45] (Table **S3**)  (XLSX 83 kb)
Genes (758): CDC42BPB, NFIB, PAX5, GRIK5, PBX1, KIF11, SCN3A, SLC2A1, ARID1B, GABBR2, NR2F2, SET, ANK2, ZIC3, DYRK1A, PAK1, IARS1, HNRNPU, MED12L, INTS1, ZBTB20, PAH, LNPK, DPYSL2, AP3B2, DAPP1, WNT7B, MYO9B, CORO1A, SLC13A5, OTX1, NAV2, TET2, GUF1, SMARCA2, NINL, NTNG1, KIRREL3, NLGN2, FOXP2, HCN1, NF1, PUM2, TRAPPC6B, AHI1, SETD5, PPP2R1A, MYH10, CEP290, ANK3, CNTNAP2, KCNQ2, AGO4, ZNF804A, SETD1B, FBN1, CSNK2A1, MAPK3, CUX1, WDR26, DLG4, HCFC1, SUSD4, TAF1, PIGP, SLC45A1, CHAMP1, XPC, PIK3R2, SPEN, ARID1A, CUL7, RALGAPB, NIPBL, GRIA4, TTI2, KIF14, ATP8A1, CNTN5, KDM6B, ICA1, EP300, KCNC1, SHANK3, CRADD, PYHIN1, RORA, CAD, MKX, OTUD7A, LZTR1, NRXN1, SMARCC2, PACS1, TMEM26, DOLK, ADCY5, U2AF2, HNRNPD, SLC38A10, PHF12, BRAF, EBF3, USP45, VARS1, SPTBN4, NFIA, SPN, ACY1, C12orf57, LEO1, KIAA1586, DENND5A, ANKS1B, GRIA2, TRIM23, PRODH2, TRPM1, TRA2B, OCRL, JARID2, KAT6A, ABL1, PIK3CA, SHANK2, KATNAL2, GRID1, TBC1D31, GNB1, GNB5, CC2D1A, PUF60, ASPM, BPTF, TBR1, DISC1, MAP2, CACNG2, PRUNE1, ELOVL4, CASZ1, TRIO, CHD4, UNC13A, P2RX5, PPM1D, TKT, FOXP1, VIL1, RAPGEF4, CIC, GRIN2A, SHOX, PCCB, RAC1, SYNCRIP, EMSY, SLC1A1, MED13L, TLK2, SPARCL1, ANXA1, SYNE1, WDR45B, KCND3, AGO2, SLC35A2, ST8SIA2, AQP10, DIP2A, KDM6A, CACNA1A, LMX1B, DPP6, APBB1, TSC1, CHMP1A, ZMYND11, DIP2B, HEPACAM, MED13, TNPO3, NUDCD2, NTRK2, PPP1R9B, TBC1D24, KDM5B, PCDH11X, SLITRK5, ALDH5A1, CLTC, GPHN, RANBP17, GABRA5, AGO1, BTAF1, NFIX, AGAP2, ADA, BTF3, ARV1, CTNNB1, LAMC3, FBXO11, MECP2, STARD9, PER2, ASAP2, SYT1, EFTUD2, ZNF559, CABP7, PRKCB, VPS13B, SLC25A12, SNX14, DOCK7, NR3C2, PLAC8L1, CACNA1G, AP1S2, ADAT3, PRKAR1A, OXTR, TRAPPC9, PPP3CA, ITPA, PRPF40A, GATA5, SPAST, GRIK2, POU3F3, KIF1A, RFX3, CLDN5, CAMK2B, WDR87, CREBBP, ZBTB18, VARS2, SYNGAP1, DLGAP1, TAOK2, SNX5, ZNF41, CNR1, POMGNT1, GLRA2, UBR5, RELN, CHD2, KDM2B, CACNA1D, DOCK8, PDHA1, DNMT3A, SLC25A22, SATB1, ZMYND8, CSDE1, SETBP1, PLXNB1, ATP6V1A, ZC3H4, PCOLCE, SNX11, RNF38, PRKCA, KIF5C, NRG1, TBX1, GTF2IRD1, SCAPER, WDFY3, UBE3C, AFF2, KIDINS220, ALG13, USP7, CTNND1, INPP5K, KCNT1, EIF4A2, AMT, CTCF, RORB, PTCHD1, RRP8, RBM12, PSMD12, GIGYF2, MEF2C, PURA, SAE1, H1-4, VAMP2, CDH15, SHISA6, SGSH, KDM3B, ANP32A, RERE, CYFIP2, CIBAR2, TSC2, ADCY3, KCNQ3, KDM5C, GGNBP2, TRAK1, PHB1, TCF4, ITPR1, BRPF1, PSMG4, PLXNA4, FRRS1L, SRPRA, GABRA3, TEK, DNM1, ST3GAL3, ACTC1, PHF8, PRMT9, ACHE, ATP2B2, ACTL6B, P4HA2, GABRB1, SMARCD1, RFX8, TM9SF4, SPRY2, KCNMA1, PRKD1, PLAA, DAOA, CASK, HMGN1, UNC79, NSD1, CNNM2, SON, TBL1XR1, RLIM, TAF13, GABRG3, SMC1A, DOCK3, NACC1, UNC80, CHD8, SLC9A9, C2orf42, CYFIP1, CCDC47, TANC2, TMLHE, KCNJ10, CNTNAP4, ODC1, CAPRIN1, RHEB, CPLX1, CNOT3, GRIN2D, WDR45, PHF2, MACROD2, ASTN2, CHRNA7, RBFOX1, SF3B1, ELP4, DMD, KCNJ6, MBOAT7, GATM, MAP2K1, QRICH1, NSD2, ACSL4, PACS2, SKI, AVPR1A, RAI1, ARHGAP5, HK1, CAMTA1, TSHZ3, STXBP5, DVL3, STC1, MTHFR, NLGN1, PLK5, GRIA1, LAMB1, ARHGEF2, DLL1, GNAI1, RIMS1, CDK8, SPTAN1, MN1, SLC7A3, HUWE1, MIB1, EPB41L1, SHANK1, SOX5, KPTN, PPP5C, HNRNPK, SF1, GIGYF1, ARHGEF9, ADNP, BCKDK, ATP1A1, GATAD2B, WDFY4, PRODH, NUAK1, MEIS2, ASXL1, DMPK, LRP1, EHMT1, CCNK, NCKAP1, RBM27, MCM6, GDF1, GFAP, WASF1, GABRB3, HDLBP, TCF12, BRWD3, EP400, SEMA5A, COMT, PCCA, CHD7, MAGEL2, GRIN1, PHF3, WDPCP, PHF21A, NUP155, PHACTR1, GALNT8, KAT2B, FAM47A, PARD3B, PQBP1, DLG2, CNTN6, USP9X, CACNA2D3, TUBA1A, GABRA1, STAG1, NAA15, EIF3G, UFC1, GLS, TMEM42, SRSF11, CHD3, KDM4C, PAX6, KCNS3, SIN3A, NECAP1, HECW2, PLCB1, CNPY3, DHCR7, RPL10, TRRAP, SIK1, ATP1A3, ANKRD11, CCT4, TBC1D23, GDI1, SLC6A3, ACTB, STXBP1, CAPN15, CACNA1E, ARX, TMEM94, EFR3A, YY1, ETFB, AMPD1, GOLPH3, CNKSR2, TGFB2, WWOX, ATP10A, RPL26, MAP4K4, HDAC4, RALA, FOXG1, SETD1A, INTS6, SLC35B1, HOXA1, MTF2, RAB2A, GTF2I, TMEM178A, ASH1L, VCF1, PRICKLE1, LDB1, ARIH1, GRIP1, NLGN3, CSNK1E, MFRP, SMPD2, PRICKLE2, MAGT1, BRAT1, MTOR, CNTNAP3, UBA5, SMC3, DHX30, ATRX, PPP1CB, USP15, ZSWIM6, MYT1L, SCN1B, APOL4, CUL3, RPS6KA3, ELAVL3, PRR12, UBE2A, SKIDA1, PPP2R5D, ZBED11, UBE3A, JAG1, MED12, ILF2, EIF4E, PCDH19, PRPF18, PAK2, NFE2L3, IRF2BPL, AP2S1, CHKB, YWHAG, FGFR2, AKAP9, SOX11, FRMPD4, KCNH1, SLC12A2, MET, RTN4R, ASXL3, TRAF7, HTR2A, DYNC1H1, PHF7, OR52M1, PAPOLG, YAP1, SYNJ1, CIB2, PREX1, TAF6, KAT6B, TCF7L2, CDH10, HNRNPH2, TAOK1, PHRF1, ZC4H2, MYO1E, SLC7A5, CLCN4, DEAF1, KCNA2, H2AC6, KCNT2, RHOBTB2, PAXX, DPP10, BCORL1, SLC12A5, OTUD6B, NAA10, ZDHHC15, FOSL2, PPP2CA, ZBTB7A, NOC4L, AHDC1, ASIC2, CYP27A1, DRD3, OPHN1, HMGXB3, HERC2, CEP41, LARP4B, EXTL3, NRXN3, MSL3, CAMK2A, HDAC8, CUX2, CTNNA2, BAZ2B, ADSL, MFN1, KCNB1, ABI2, TAB2, NTNG2, EEF1A2, CACNA1H, CEP135, ADAP1, SCN2A, TERF2, DLX3, ARID2, KCNQ5, RAD21, TRIP12, AKT1, SPP2, BCL11A, IQSEC2, APH1A, CAPN12, WAC, GNAO1, MAP1A, WARS2, CCNG1, SBF1, TTN, CHI3L1, TNRC6B, ALDH1A3, ROBO2, GEMIN4, ITGB3, HECTD4, PDK2, CEP85L, EGLN2, AGO3, SYN2, CDK13, DDX3X, MDH2, HIVEP3, SLC6A1, MYO5A, NCOR1, RYR2, CTTNBP2, ALG6, POGZ, SETD2, MBD5, FMR1, CDKL5, NUS1, KANSL1, VEZF1, PHIP, NRXN2, TCF20, NONO, RAB11A, GRIN2B, CGNL1, ZBED8L, BRSK2, NBEA, PTPN11, ADAM22, CTNND2, UBR1, CDH13, GABRB2, UPF3B, SATB2, HNMT, CPEB4, KIAA0232, NR2F1, GATA6, TM4SF20, LRRC3C, CNTN4, CELF4, TBCK, HRAS, UBN2, CHD1, SCN1A, SRRM2, SLC1A2, PRKD2, SZT2, SLC9A6, NCOA1, SCN9A, CACNA1C, TRPC6, DENR, BCL11B, SNAPC5, ENO3, SMAD4, YTHDF3, DSCAM, GPC4, CACNB2, PON1, DIP2C, CBL, RNF135, CLASP1, FGF12, PTK7, PRKN, LRRC4C, SCN8A, TNPO2, HIVEP2, DEPDC5, NR4A2, SRCAP, SMARCA4, MAST1, ZNF462, ZNF292, PTEN, APOL2
